Paper: PMC6445188
Source: Rummagene, which extracts columns of genes from supplementary tables. Genes are given as human symbols even where the study used another organism, and not in the table's order.

Column: ott-12-2343.nxml--Gene
Caption: gene promoter in gastric carcinoma tissue samples, which was absent in the normal tissues (**Table 1**)  Screening of genes related to methylation profile of human poorly differentiated gastric adenocarcinomaTRIM9TENC1PRDM2SEMA38NEURL1GABRG3GLI3OPCMLPCDH17ITGA8LTFTFF1NR2F2BLNKST5P2RY1MED12LACTA1LMO4BMP3RASGRF1F2NPY4RPIK3R1
Genes (23): PRDM2, BMP3, NPY4R, MED12L, TNS2, PIK3R1, BLNK, P2RY1, RASGRF1, NR2F2, LMO4, GABRG3, PCDH17, DENND2B, ACTA1, TRIM9, OPCML, ITGA8, NEURL1, TFF1, GLI3, F2, LTF
